Paper: PMC6108146
Source: Rummagene, which extracts columns of genes from supplementary tables. Genes are given as human symbols even where the study used another organism, and not in the table's order.

Column: 13148_2018_Article_542.nxml--Gene_symbol
Caption: ID4 vs. the expression of 66 genes with different functions in breast cancer (Table **1**)  Genes involved with distinct functions in breast cancerABCB1 (MDR1)ABCG2 (BCRP)ADAM23AKT1APCARATMBCL2BIRC5BRCA1BRCA2CCNA1CCND1CCND2CCNE1CDH13CDK2CDKN1ACDKN1CCDKN2ACST6CTNNB1CTSDEGFERBB2ESR1ESR2FOXA1GATA3HIC1ID1IGF1IGF1RIGFBP3IL6JUNKRT19MAPK1MAPK3MAPK8MGMTMKI67MLH1MMP2MMP9MYCNME1NOTCH1NR3C1PGRPLAUPRDM2PTENPYCARDRARBRASSF1RB1SERPINE1SFNSFRP1SLIT2THBS1TP53TP73VEGFAXBP1
Genes (64): IGFBP3 CDK2 PYCARD SFN ERBB2 MLH1 ESR1 CDKN1A MGMT ATM ADAM23 IL6 CCND1 MMP9 CCND2 EGF PTEN XBP1 GATA3 BCL2 AR AKT1 THBS1 CCNA1 SFRP1 CDKN1C NR3C1 ESR2 CTNNB1 MYC SLIT2 MAPK8 RB1 MAPK3 VEGFA CST6 FOXA1 ID1 NME1 CDKN2A PRDM2 BRCA1 CCNE1 RASSF1 TP53 MMP2 JUN BRCA2 PGR APC IGF1R BIRC5 KRT19 CTSD MKI67 MAPK1 NOTCH1 IGF1 TP73 PLAU CDH13 RARB HIC1 SERPINE1
